Paper: PMC6778369
Gene lists read by software from the paper's tables and supplementary files (Rummagene). Names were converted to human gene symbols, whatever the organism studied; row order is not kept.

Column: 12935_2019_979_MOESM5_ESM.xlsx-Sheet1-FGR
Caption: an integrated analysis of the ChIP-seq DNA–protein binding and RNA-seq differential expression data (Fig. **5**)  Additional file 5. PML/RARα-KDM3B coregulated 29-genes signature
Genes (28): CAPG, GPR132, PRAM1, SKIL, TAGLN2, PPARG, HES1, BCL3, SH3BGRL3, PLAU, PSTPIP1, S100A4, IRF1, BMF, PLCB2, RHOH, B2M, PLEKHO1, DUSP6, APBB1IP, STING1, ADORA3, MMP9, CTNNB1, SYNJ2, TMC8, HOXA5, ALOX5AP

Column: 12935_2019_979_MOESM2_ESM.xlsx-Sheet1-KDM3B_knock-down_versus_Scramble_control_NB4
Caption: upregulated and 357 genes were down regulated in the shKDM3B NB4 cells (Additional file **2**)  Additional file 2. Differentially expressed genes between KDM3B-knockdown NB4 versus scrambled control NB4 cells
Genes (726): SPTBN1, ABI3, TMEM158, VIT, HSPG2, PDE4B, CMTM4, RAPGEF3, CTNNB1, YWHAE, SEL1L3, SFT2D3, NEURL1B, STX17, CRIPT, RPRD1A, LGALS3BP, PHACTR3, FASN, RASSF3, MINDY2, DES, NKG7, FRG1, TNFAIP3, PREP, PNRC1, LPAR4, DENR, MAPT, ATP13A3, SESN3, RBP4, MAN2A1, S100P, PLD4, CARS1, WDFY3, MCTP2, SLCO5A1, CCDC88B, THSD7A, NRARP, IRF8, ACTN2, PARP9, CDKL5, CD84, RPAP2, ABTB2, LMO2, TMC8, LSM14A, RHBDD2, OBSCN, IL33R, ZNF274, TRIM71, NFE2L3, SIX4, PLAAT4, SAMD9L, PRAM1, MRPL45, MYC, SEMG1, EGLN1, DHRS11, HRAS, ANXA6, CYBB, DOCK10, PCNX2, MYCBP2, MYB, PLCB2, SLC4A7, ACYP1, NUCKS1, CCNG2, TRIM22, DNAJC6, FLT4, ARL3, PLAU, CYP1A1, SAMD4B, CALM3, WAS, PLA2G3, SOCS2, ITGA6, PKIG, CLEC5A, E2F5, IFT57, INKA2, KLF9, PLEKHO1, BLVRA, NUMB, PITPNC1, RUMY2, TMEM150A, SPRED1, ABCA13, PLXNB2, SLC28A3, FHAD1, FCN1, FAM174A, RBFOX2, CTTN, NMNAT2, ABCC1, RNF141, DEFA3, SEMA3F, PSMB3, COL2A1, F3, ANKRD36C, JUND, USP33, TLR4, CASS4, ZEB1, EPX, NOS3, TSPAN3, ERMN, IRF1, IRAK3, PDIK1L, LPAR5, SYNJ2, PYHIN1, MOV10, LPXN, MACF1, PCYOX1, DDX60, DUSP6, DENND5B, FCGRT, ROPN1L, ZNF891, S100B, ZNF280C, BFAR, THBS1, NCF1, ZRANB3, SYNRG, CXCL8, JPH2, CDK15, IFIT5, POLR1H, FANCC, ITGAM, VLDLR, TGFB2, GRIK3, PGAP3, RETN, EPB41L3, NINJ1, GRID1, H6PD, HAGHL, OSBPL11, RGS1, SLIT1, LDLR, STAT3, STING1, SIX5, IGFBP7, S100A4, FGD3, STARD4, SMN2, ANPEP, TXNDC2, SQLE, MDN1, ADGRB1, IDH1, TMEM92, GLCCI1, ANKRD22, TREML2, SIGLEC6, SLC44A2, GON7, HDAC4, ITPR1, RNASE6, FGR, ACTL8, SH3BGRL3, ANTXR2, NEU3, ITGA4, TAF7, SLC45A3, CSTA, ST8SIA4, VASH1, ZNF333, ADGRE3, EBF1, MAP7, COTL1, CMTM3, ALCAM, CLMB, TBC1D3D, TPH1, SLC2A1, NYNRIN, CD101, FABP6, GTPBP6, ZBTB16, VPS36, FBP1, ABCA2, RNF144A, GNB5, KIAA1958, CDK6, CAMK1D, FDFT1, LPIN1, CA2, SCAMP5, BCL3, CDK18, BAG2, NFATC4, PTGS1, INHBE, MLLT11, BMF, FOXO1, CARNMT1, HAVCR2, NANOS1, SOCS5, FAM241A, C17orf58, NPEPL1, TMPRSS4, ZNF367, HMGCS1, GAPT, PHKA1, SLC15A3, ATP8B3, SNN, PLIN2, CMPK2, ADAM10, OSM, KLF6, UNCX, LNPEP, RUBCNL, AK4, GPR84, TNFRSF13C, ADTRP, WNT10B, GCLM, ANKS1A, SLAMF8, JMY, LPL, TNRC6B, ATP1A2, TERT, APBB1IP, LRP12, NAV3, ITPK1, ANKRD36B, COG5, MAP3K3, IFT22, IRX3, CYTL1, HBEGF, JAML, SEMA4A, PAN3, TBC1D4, ITGAD, SAMTOR, JARID2, EGR1, NAPRT, CX3CR1, RBPJ, LHX6, HDAC9, BHLHE40, BNIP3, MICALL2, IL13RA1, MELK, PRF1, BCL2A1, PEAK1, SMARCD3, NR3C1, PXK, ABCB10, C3orf38, SIGLEC12, FGFR4, CYFIP1, CFAP184, H1-10, IQCE, ADGRE1, IFI27L2, PTAFR, SIGLEC10, KIAA1549, SEC23A, MYPOP, GGNBP2, NCEH1, FAM168A, HMGCR, CCDC167, IFI6, PIM1, KLF15, LDHA, ADORA3, METRN, ZYG11A, CYTH4, PAX6, LYST, DIAPH3, SIGLEC14, SYN1, TAGLN2, NPIPA5, S100A6, FYN, ZNF37A, HMGA2, ADGRG6, FRY, ARL6, ZNF551, FGFBP3, DNAAF9, ECI2, SIGLEC8, REL, HIVEP2, DVL1, AGRN, ZNF629, CAPG, PTPRS, UPK3A, SCRIB, FLT3, GLIPR2, NTN1, ICA1L, CHST4, ZNF385A, CDKN2D, IFI16, CLEC4E, SPP1, MS4A6A, DAZAP2, ZFHX3, UBTD2, HUNK, PADI4, ANKZF1, PPARA, B4GALT2, PDE3A, SDHD, GSAP, KIFC1, DYNC2H1, ADM, LRIF1, MT2A, RNASE2, IKZF3, CCL2, MYO1B, HOXA13, BAD, PIP4K2B, LDLRAD3, HES1, RHEB, LRTM3, ASAP1, TIFA, IL18RAP, UBE2L6, GALNT3, ILDR2, MED13L, ZNF850, CYFIP2, ENTPD1, GPR132, LACC1, TYROBP, LGALS9C, RAB6B, ZNF75A, KREMEN2, SATB1, RIN1, MAP4K1, PSTPIP1, LMLN, NKD1, HDC, UHMK1, BCL2, COL15A1, SFMBT2, CASP1, TIGD7, SETD7, STC2, APOBEC3G, CD53, DPYD, TRAF5, SYT11, FOXN3, MAP3K15, DGKH, MILR1, TRIM44, AIF1L, DNAJB5, CAMK1, DCAF17, DBT, CSF2RB, AMER1, PLA2G2C, PBXIP1, KYNU, PURB, RHEX, SLC7A2, SLA2, DRAM1, PERP, HSPA4L, MPO, FAM111A, YPEL2, WSB2, ACSS2, PRR11, CRACDL, CLEC12A, BACH1, VSIR, CCNE1, HOXA5, FFAR4, MT1F, PSEN2, DHRS9, ASH1L, RERE, PHEX, ZNF852, TSPOAP1, COL9A2, PCGF6, CYSTM1, CD44, MDC1, NR1I2, RSBN1, PRDM8, ACOT13, SLC38A1, RHOH, C3AR1, SEMA3G, AKR1C2, GPSM3, STARD8, ARVCF, SORL1, RFESD, CLDN12, LGALS9B, CD36, PCDHGA6, MXI1, MMRN2, CA9, EVI5, ALOX5AP, NCR3LG1, TMEM72, UBA7, STMN3, ZNF221, NEDD4L, SLC19A2, MSMO1, NBEAL1, UBALD2, PAQR8, GFPT1, DMXL1, PIK3R5, PPFIBP1, PPARG, CEP170, UGT8, FAM110B, GNG4, GSTA4, OAS3, TRANK1, ADCY3, NBDY, EVI2A, MEGF9, CCDC169, ERP27, PIK3R6, CNR2, SERPINB10, CCDC80, CCDC144A, TEX2, TMEM273, MEF2D, GPR174, MRGPRF, SNCG, XBP1, H4C13, C19orf38, PXN, LENG8, BAZ2B, PODXL2, CRACD, ARHGEF17, NAP1L4, GPR156, DOK2, CES1, PLXNA1, NUDT8, TGM5, NOMO3, GSDMD, SLC39A10, SLC29A2, UBXN11, SPOPL, MZB1, ADD2, RAB3C, ZC3HAV1L, BATF, TET1, MIDN, ROCK2, IFITM2, KDM5B, RAB27B, MAGEB2, DEFA4, SYTL3, PROX2, FGFRL1, VAV3, PRKCA, CYRIA, PNMT, CAMSAP2, TRAM2, ARHGAP26, KANK1, PAM, HELB, CRYL1, CREB5, MDH1B, GATA1, KDM7A, LONRF1, GLTP, LAMC2, IL32, ANKRD12, LATS2, SDC2, IDS, HERC2, GPR157, NEGR1, USP53, SLC39A6, PTPRG, DDN, ARHGAP25, IL2RG, LGALS3, ERLIN1, LRP11, MPP2, ACOT11, RASGRP4, RASL11A, ERLIN2, FMNL2, NCF2, UGCG, KDM3B, CSF2RA, S100A16, MYO10, ATF6B, GPR160, SKIL, COL23A1, NR2F1, SLC16A7, CD52, B2M, CELSR1, HOMER1, RBM47, HTRA3, TAF9B, PFDN4, ACSM3, CRELD1, C1orf54, TNFSF10, CA8, POPDC3, KLF3, PYROXD2, AHNAK, ABHD17C, STXBP6, ADAM11, GRB10, TGFBR2, CKB, FBN2, TGIF1, DENND1C, ITGB7, PLB1, IRS2, CXXC5, ARHGAP12, TMEM184C, PM20D2, P2RY2, ADARB1, GNG2, CARD16, FNDC3B, STAP1, HOMEZ, MXD3, DNASE2, FCER1G, NDRG2, ITGA2B, RAB7B, MMP9, CD48, NLRC4, CD37, SBF2, SYNPO2, FKBP14, ASAP2, LGR4, NFAT5, GLCE, TNFRSF10B, PGBD4, PLXNB1, TRIB2, IL18R1, TIMP1, IPCEF1, CHST12, IL5RA, NCAPH, DAG1, MTUS1, PCED1B, HSD17B11, INSIG1, C2CD2, SERPINA1, CACNB1

Column: 12935_2019_979_MOESM3_ESM.xlsx-Sheet1-KDM3B_knock-down_NB4_cells_versus_scrambled_control_cells_in_the_presence_of_ATRA
Caption: ATRA is widely used as a differentiating agent in the clinic [**3**]  Additional file 3. Differentially expressed genes between KDM3B-knockdown NB4 versus scrambled control NB4 cells followed with ATRA treatment
Genes (1009): GATA6, TAF7, ICAM3, BMPR2, CAMP, SAXO6, SLCO3A1, FKBP8, EGR2, NICOL1, PLXNB2, DCXR, TET2, SORBS3, PITPNC1, PLD4, STAR, UQCR10, BRI3, TGM2, HS6ST1, S100A9, DVL3, SLC35F5, BCL7C, TBXAS1, ZDHHC2, KIF21B, GLCCI1, LAMP2, EIF3CL, SELP, CYSLTR1, LGALS12, PBK, FZD4, PTMS, CYP4F3, CD300LF, MAP3K9, ZNF569, GLTP, CD36, LGALS1, RXRA, INAVA, TFEC, SLC5A3, KDM3B, CSF3R, MRPL34, PPIP5K2, SIX4, PLA2G2C, KCTD5, DIXDC1, GDF15, MSRB1, RAB20, CCDC12, SLC38A1, ADARB1, GNG2, JUN, YPEL2, GJA1, PLXNA2, CCDC106, ELK4, DRAM1, TLE1, AHNAK, MRAS, BACH1, SESN3, ETS1, UBTD1, RPL37, EFR3A, C4orf46, ROCK2, NCF2, PNPLA2, SLC16A4, FHIP2A, P2RY13, TRAM2, NOSIP, TRPV2, DNAJA3, MTURN, NAPSA, SLC40A1, HK3, HPD, CTNNB1, FBXO30, RNASE2, LDLRAD3, RAD17, KCNE1, IL1B, MMRN2, CD300A, IFITM1, NLRC4, DPY19L1, EIF5A2, IL2RG, HDAC9, ATP6V1F, DPP7, JUND, COPRS, CARD19, CSNK1G2, ABI3, CD86, PIGK, PLIN5, SLC26A2, KLF6, PDCD10, RIC1, TNFSF13B, GTF2A1, GPR82, PIM3, PHLDA1, PBDC1, RINL, CARMIL2, KIF17, LYSMD3, PRKD3, SIGLEC8, RPS25, GMFG, SNX20, CSRNP1, SMG6, HARBI1, C1GALT1, STXBP4, ACBD5, TOX2, COL9A2, NFATC4, RPL35, UBALD2, LRG1, USP13, RHOU, PFN1, SLC12A4, ZEB1, UPB1, R3HDM4, CUEDC2, ADCY4, HK1, FYB1, FUT4, PLPPR2, AIP, ACO1, BMP2, NLN, RASA1, ZBTB41, STXBP6, HAX1, NFKBID, S100A6, MICU1, MAD2L2, INO80D, PTPN6, C5AR1, PLA2G3, TBC1D25, DDIT4, MOSPD3, MZT2B, C12orf57, ZBTB7C, ANPEP, FBXO6, SH3BGRL3, UXT, RGS2, ITGAM, FGD3, CCL2, LAMTOR2, MRPL54, OBSL1, EIF3C, ELOB, ECI1, CNR2, HES6, CFP, DDHD2, DENND1B, COX14, FBXL17, SPRED1, TGFA, SPEG, LTB4R, SAT1, C11orf65, SEMA6B, RPL24, RPL32, FAM110B, IRS2, SNRPG, METTL26, KPNA3, DDRGK1, CHST4, MLF2, INPP4B, CORO1A, NDUFB1, IQSEC1, CPXM1, IL13RA1, CSTB, NR2C2, TMPRSS4, TPK1, ADGRE1, CD164, ROMO1, ELK1, CMTM3, LPCAT1, RPS19, TMEM212, TPD52, GCHFR, DUSP5, FPR1, TOGARAM2, ANKIB1, CACNA2D4, C2CD2L, PLEKHO1, CHSY1, NEDD8, AKR1C3, INAFM1, MMP8, RPL29, TSPAN3, SIRPB2, INTS3, CARNMT1, CCR3, VLDLR, ZNF688, KDM4B, USP46, TENT5C, MRPL58, GCLM, HLTF, BORCS6, GALNT7, PSTPIP1, DENND1C, C5AR2, SLC4A7, PPP3CA, S100A12, POLR2J, ATP5MJ, TMEM106B, FFAR2, CCDC69, NIBAN1, GPR34, LDHAL6A, RPL13A, RNF38, RPS24, S100B, PPP1R14B, COPE, SASH3, RPS21, CYP4F8, KBTBD8, FUCA1, ITPR1, PSMG3, FMR1, PROK2, SERPINA1, ATN1, ACSF2, PARD6G, TMSB10, PRF1, CDKN2D, TMEM273, COTL1, BCAS3, SUCNR1, TLK1, ADGRG3, STX11, STK33, FAM156A, SNCG, NUCB2, CEBPD, BTBD19, SAMSN1, DNAJC4, SOCS2, PHF23, NDUFB10, CEACAM1, PMF1, DDA1, NEU3, KPNA5, RPL28, MGLL, DNPH1, TESK1, SIRT2, UBE2S, ACSS3, MS4A3, GATA1, ORM1, CREB5, ARHGAP30, TLNRD1, ZNF654, SLC16A7, ADGRE3, AMPD3, PNRC1, FPR2, ARF5, COX6A1, SCNM1, CX3CR1, PRDX5, ARRB2, MAFK, SLC36A4, HOXC6, VAMP7, NCEH1, PTPRN2, TASL, PLB1, TOMM7, LARGE1, RPL12, BCAT1, ARHGAP12, DGUOK, SLC39A8, IL33R, KCNH4, TP53BP1, SHLD2, RPS27, MELK, PFKFB3, SLC25A46, LIN28B, CRYBG1, FXYD6, RBPJ, CSTA, CYP4F12, LIN7A, NAP1L4, JDP2, CD300LB, FIS1, SIGLEC10, COX8A, IVNS1ABP, DENR, ADD2, ZRANB3, PLIN4, TIMP1, RPS2, DOK2, INPP5A, TMEM150A, KCNH2, GGT1, MAP4K1, RPS20, H2AX, MACC1, PLEKHG2, RET, ABCC11, EEIG2, PRKCD, GDPD5, CHRNA5, TNFRSF1B, ASPNAT, MORN2, TET1, GADD45A, STRA6, SBF2, PCK2, PSTPIP2, NDUFB7, NKG7, RPL27, RPS11, EDF1, SLC25A22, C19orf38, NME1, SNRPD2, H1-10, ETS2, POGLUT1, PGAP1, CRYL1, TRPM4, CEBPB, CLEC17A, TEX30, PLAAT4, ECHDC2, AQP9, MEST, MSI2, IMPA1, ZNF84, SLC2A3, PECR, SERF2, GLIPR2, AGPS, NINJ1, C9orf72, TNRC6B, CCND1, MCAT, RTN4, CRISP3, BAG2, CD79A, RPL38, GALNT3, GNG4, GPR35, TMTC4, NDUFAF8, TRIM71, GRB10, BAD, BTBD3, PLXND1, P2RX1, ZBTB44, KDM5B, YWHAE, ZNF382, TRIB3, COX6B1, BBC3, ARHGAP25, MANEA, PILRA, NDRG1, PHACTR3, HIPK1, SIGLEC12, DNAJB14, NR6A1, FOSL2, GNS, CYP26A1, TPM4, CYP1A1, SLC7A2, DPYD, TMEM117, TNFRSF12A, IL6R, WWP1, SERPINB2, CYBA, FUT7, MCAM, SLC15A3, RBM38, STK17A, FAM241A, HOMER1, BCL9L, LSS, PLAG1, NUDT1, UGCG, CAPNS1, IL32, ZNF738, ZNF503, LRFN4, FAM217B, S100P, MRPS6, HYCC2, BAZ2B, DGKA, TMEM168, HMGA2, FEM1A, EFHD2, ENAH, PNPLA1, CXCR4, PNKD, SMIM35, SOAT2, NUBP2, C19orf53, HBEGF, ATP5ME, MICA, SYPL1, ECH1, PTRH2, CDH23, TMEM37, ADAMTS14, OTUD4, CD37, R3HCC1, ZNF776, BDH1, CDK9, FBP1, IRAK3, MZT2A, ANKRD22, NAA10, MAN2A1, CLIP3, RASSF4, PQBP1, MRPL41, NR4A1, POPDC3, KLF3, MS4A4A, FAM171B, MRPS34, OSBPL8, PM20D2, CRACDL, ATP2C1, CLN3, UBL5, RBP5, MEI1, SLC19A2, MPO, DBT, PARP3, NFE2, ZBTB48, BCL2A1, ATP5F1E, IFITM2, GHRL, KIRREL3, ADGRE2, ATP2B4, PADI2, KCNQ5, EXTL2, IFIH1, DRAP1, SNX10, MAGEB2, TBCB, BOLA3, GLCE, OSM, CLC, SAPCD2, CDK7, TK2, TNFRSF8, SUCO, DBN1, ATP5MF, ZNF345, SYNPO2, RPS15A, NDUFA12, SYT11, SELL, FFAR4, FLYWCH2, ALOX5AP, GUK1, ATL3, PER1, SYF2, CLTB, PXK, INSR, AAK1, VPS36, NHERF1, GPHRA, ANKRD50, CBR1, DEFB131B, SYTL1, MYG1, C6orf120, FCER1G, WDR74, PRDX2, NIN, MATCAP2, FAM135A, PPCDC, CSNK1E, MAGOH, RPL8, LXN, USP11, USF2, PURB, ETFRF1, CABLES1, IER5, SEMA3A, LSP1, APBB1, CYBB, REEP3, MRPL23, JUNB, BBS2, SLC28A3, CD101, PGAP3, ZNF511, PEA15, TMEM38B, SMIM3, MCEMP1, MILR1, FRG1, IRAK1BP1, PHTF2, OSMR, CA6, TRAPPC2L, DAPK2, MRPS21, DESI2, ICAM1, ARSB, LNPEP, S100Z, BBLN, ELOF1, FABP6, ZNF140, ADGRV1, EGR1, OSBPL1A, EDEM3, OST4, SEC23A, TNNI2, ITPRIP, CXCR5, TSR2, IPCEF1, CFL2, MGAT5, POU2F1, CD70, RPL18, SLC35A5, FAM3C, ITGAL, TGFBR2, ARHGEF1, ADAM10, S100A8, AGL, C1orf35, ARHGAP15, PLP2, SELENOW, GPR180, IL18RAP, SLC24A4, IL6ST, GPAT3, PPIH, B3GNT8, PROS1, PDLIM7, SERPINE2, ALKBH7, GPHRB, RPS15, FAU, SPAG1, BRD2, CAVIN2, PEMT, ORM2, DHRS3, LRIF1, MIEN1, DAW1, RNF2, PLD1, IL16, LGALS9B, PDE6C, SCD, IRAG1, TMEM184C, ROR2, SLC38A2, SLC35D1, ZNRF1, RPL37A, COMTD1, BTG2, PDE3B, NT5DC2, TRIR, CD59, DHFR, MYB, ZNF607, RASAL3, PLK3, LAT2, APOL6, MS4A6A, CCDC124, ZNF268, ZNF385C, RGS1, HIP1, SPI1, DES, PIK3R5, PSRC1, AKNA, SLC7A11, FMO5, BACH2, MAN1A2, CD46, CRIPT, HSPA4L, TMEM205, CD302, SSBP4, PRSS57, AMMECR1, C12orf75, B3GNT5, H2AC6, NIBAN2, TOP1MT, TIGD7, LGALS9, NDUFS6, TMEM167A, NCF1, NAB2, TMEM135, CCNJ, GFPT1, TST, SRGN, PRCP, PMVK, IRF2BPL, PCYOX1, LIF, FNDC3B, TMEM11, SLCO5A1, CD48, RIOX2, FCN1, ZNF91, RUBCNL, SLC6A6, EPX, FLT4, ITGA4, ARMH1, IGFBP6, S100A4, EPN2, SATB2, FTL, RPS19BP1, COL2A1, ERLIN1, GBP5, AIDA, NAA30, ITGAV, C16orf54, RETN, S100A11, TGM5, TGFBR1, ACOT7, ETV4, PGBD4, MRPL33, DIPK2A, KCTD15, BAX, CCL22, GRN, PDE6G, EIF4EBP1, PAG1, ZNF551, UFD1, CTSS, APOBEC3B, ITGB4, DCBLD2, KAZALD1, CRYBG3, RARA, CHST7, CA8, TCF12, RPS5, SMPD1, C3AR1, RPL18A, STK17B, STX10, SMPDL3A, LPAR2, NHLRC3, SAMD1, DACH1, RAB5IF, CDC37, TFPI, PPFIBP1, RPL11, SURF2, LGALS9C, ZNF780B, SP140, PADI4, REX1BD, ALG10B, IFITM10, GPX4, RHBDL3, TMEM160, ERMP1, ARL8A, ZNHIT1, GFER, JAML, RBM42, APOO, S1PR3, FGR, C11orf21, COQ8B, DAZAP2, CDA, MEA1, PKD2L1, MBLAC2, CAPG, TRIOBP, CCDC167, ZRSR2, PHF7, NT5C, CENPI, SPAG7, CYTIP, ITGA5, MFSD2A, TENT5A, BRMS1, SATB1, RAB11FIP2, TBKBP1, ABTB1, AIF1L, LIMA1, FNIP1, TMA7, LAMB3, DIPK1B, SMIM11, GOLT1B, FKBP2, LRRC8C, PAM, TNFSF10, ZYX, RAC3, SNAI3, TMEM50B, AZIN1, SLC44A2, GRK3, ZCCHC24, DGKE, IDH1, CD52, CYTH4, RPL13, COX4I1, UQCRB, TNFSF15, MPZ, RHBDF2, C4BPA, TSPAN12, BHLHE40, TMEM64, CDKN1A, MBNL3, TMEM72, HDC, MYEOV, IL2RA, NREP, SEMA4A, PTGES, RSBN1, AP1S1, ALCAM, PIK3R6, PPP1R35, SLC2A13, COL4A2, PRELID1, EFNB1, EGR3, PPP1R15A, ZNF681, YES1, MRPL12, CCDC85B, SRRT, NAMPT, LYST, CDC42EP3, BPI, HMGA1, POLE2, WRNIP1, RPS3, TREML2, IER2, NCF4, EIF3K, KIAA0513, GCNT2, PREX1, BATF, ID1, UPP1, ZNF518A, DCHS1, MAFB, ZDHHC17, MFAP4, TYROBP, WDR54, JMY, TGM3, LMO2
